Paper: PMC11015765
Source: Rummagene, which extracts columns of genes from supplementary tables. Genes are given as human symbols even where the study used another organism, and not in the table's order.

Column: sj-xlsx-1-tct-10.1177_15330338241239139.xlsx-Supplementary_Table_S5-Supplementary_Table_S5_Significantly_expressed_proteins_between_high-_and_low-risk_group_from_OEP001105_cohort
Genes (237): CDH3, LAMA3, RAB44, C19orf33, CYP2C9, SLC2A1, SLC2A5, CYP2C8, PDGFD, PHGDH, NCF2, FCAR, LAMC3, GATM, FMO5, ALDH3A1, CYP2A6, S100A12, RGN, CALB2, BCO2, MUC5AC, SLC38A3, TSPAN1, HSD17B13, S100A6, ENTPD5, ADH6, CRYM, MSLN, SLC1A5, SULT1C4, WNT5A, PHYH, ACSM2A, FXYD2, TNXB, ADH1A, CEACAM5, THBS1, SPRR3, BHMT, GCAT, FGG, ANKRD22, ASGR1, ADH4, MMP8, TNFRSF6B, SERPINB2, ERICH5, CDA, GSTA1, FMO3, CA12, PAH, COLEC11, DUOX2, CYP3A4, REEP6, SERPINB3, LAMA2, PLAC9, TSPAN8, SFRP5, FN1, TFF1, VAT1L, ALOX5AP, FBLN5, UGT2B10, HKDC1, CA2, SLC2A3, RAB17, DPYS, CORO2A, HS3ST1, VILL, SPRR1A, CPS1, BMP1, OTC, ACADSB, OGDHL, MUC16, AOX1, MCEMP1, SERPINB4, ANXA8L1, SPINK1, VSIG1, KCNN4, TMEM164, TPPP3, MPO, GPRC5A, AADAC, ITGA3, PLOD2, CTNND2, MUC1, COL14A1, HMGA2, STEAP1, PLEK2, CAMP, SDR16C5, PDZK1, ANXA10, UGT2B15, ADH1C, CDCP1, CLIC3, TMEM119, PEBP1, RDH16, S100P, CYP1A2, ST6GAL1, SLCO2A1, ITGB4, LAMB3, FRZB, SLC6A14, SCEL, CYP2S1, AHNAK2, GALNT7, ZWINT, CLC, MYEF2, CLDN4, EPHA2, ANXA8, CYBRD1, CYP3A7, F3, FGB, NCALD, AGR2, ECHDC3, DHRS9, CES1, SAT2, ALDH4A1, DCDC2, PKP3, AGR3, HSD11B1, PTPRN2, COXFA4L3, KCTD14, C1QB, GLYAT, CDH19, MMP12, P4HA1, ITGB6, ERO1A, ABCA8, ACAT1, GCNT3, SPINT2, MET, BCL2, TRIM29, HK3, FRAS1, TRIM16, C2orf72, TNC, NDRG1, KLK6, TCN1, HSF2BP, HAO1, QPRT, OGN, SLC16A3, CA13, LAMB2, SERPINB5, PLAU, DCBLD2, PKLR, SHMT1, PALM3, CLDN18, IL4I1, OLFML1, HSD17B2, CD34, PFKP, OLFM4, SLCO1B1, S100A2, PADI4, CRABP2, AQP1, HK2, AGXT, LDAF1, LTF, ADH1B, ABL2, RIDA, SPP1, ASGR2, LCN2, ANXA13, ATP2B2, CTSE, INPP4B, FTCD, GDPD3, EFNB2, MUC5B, CHST9, AKR1C1, GSDMB, A1CF, LAMA1, L1CAM, P4HA2, IL1RN, HPD, IGF2BP3, PPP1R1A, SLC2A2, S100A8, LAMC2, PROX1, AP1S3, CDH17, BHMT2, JPT1
